Paper: PMC6292713
Gene lists read by software from the paper's tables and supplementary files (Rummagene). Names were converted to human gene symbols, whatever the organism studied; row order is not kept.

Column: aav8550_Table_S11.xlsx-Table_S11E-Table_S11E_Predicted_target_genes_of_enhancers_linked_to_schizophrenia_GWAS_variants
Caption: http://advances.sciencemag.org/cgi/content/full/4/12/eaav8550/DC1
Genes (1025): AAAS ABAT ABCB9 ABCC2 ABLIM3 ABR ACO2 ACTR1A ACTR5 ACVR1B ACVRL1 ADAMTSL3 ADCY6 ADM5 ADNP ADO ADORA2B ADPRM ADRB2 ADSL ADSS1 AFAP1L1 AFG1L AGAP2 AHNAK2 AK7 AKAP1 AKAP10 AKT1 AKT3 ALDH18A1 ALDH3A1 ALDH3A2 ALKBH5 AMN AMOTL2 ANAPC13 ANAPC7 ANK3 ANKK1 ANKRD2 ANKRD33 ANKRD44 ANKRD52 ANKRD54 ANKRD63 ANKRD9 ANXA6 APOBEC3B APOBEC3C APOBEC3D APOBEC3F APOBEC3G APOBR APOF AQP5 AQP6 ARF3 ARFGEF2 ARHGAP19 ARHGAP40 ARHGAP44 ARHGAP9 ARHGEF16 ARHGEF25 ARHGEF37 ARID5B ARL3 ARL5B ARL6IP4 ARMC2 ARMH3 ARPC3 ARTN AS3MT ASB5 ASB8 ASIC1 ASPHD1 ASTN1 ATF1 ATF4 ATF7 ATG101 ATG16L1 ATG2B ATOX1 ATP2A1 ATP5F1B ATP5MC2 ATP5MK ATP6V0B ATP9A ATXN2L ATXN7 AVPI1 B4GALNT1 B4GALT2 B4GALT5 B9D1 BABAM2 BAG5 BAZ2A BCAS4 BCDIN3D BCL11A BCL11B BCL2L12 BDH2 BDKRB2 BEGAIN BHLHA9 BLOC1S1 BLOC1S2 BMF BNIP3L BOLA1 BORCS7 BRD8 BRF1 BRINP2 BTBD18 BTBD6 BTG1 BTRC BUB1B C10orf95 C11orf87 C12orf76 C14orf132 C16orf96 C1QL4 C1QTNF6 C22orf23 CA8 CABCOCO1 CACNA1C CACNB3 CACNG2 CALCOCO1 CALHM2 CAPRIN2 CARD10 CARHSP1 CBX5 CBX6 CBX7 CBY1 CC2D2B CCDC134 CCDC184 CCDC24 CCDC62 CCDC69 CCDC85C CCN6 CCNJ CCNK CCNT1 CD164 CD34 CD40 CD46 CD63 CD74 CDC23 CDC25C CDC42BPB CDC42EP1 CDCA4 CDH11 CDH22 CDIP1 CDK1 CDK2 CDK2AP1 CDK4 CDRT4 CDV3 CEBPB CENPM CENPV CEP170 CEP170B CEP57L1 CEP63 CERS5 CFAP43 CFAP58 CHRNA3 CHRNA5 CHUK CIB2 CINP CISD2 CKB CLBA1 CLCN3 CLDN25 CLN3 CLP1 CNNM1 CNNM2 CNOT1 CNOT8 CNPY2 COA8 COL2A1 COPS3 COPZ1 COQ10A COQ10B COX10 COX14 COX15 COXFA4L2 CPT1C CR1L CRABP1 CRIP1 CRIP2 CRK CRTAC1 CS CSAD CSDC2 CSE1L CSF1R CSNK1A1 CSNK1E CSRNP2 CTDP1 CTNNA1 CTNND1 CTXN3 CUEDC1 CUEDC2 CUL3 CWF19L1 CYP17A1 CYP27B1 CYP2D6 CYP46A1 DAZAP2 DBR1 DCAF4L2 DCP1B DCTN2 DCTN4 DDIT3 DDN DDX17 DDX23 DDX27 DDX28 DDX55 DEGS2 DEPDC1B DESI1 DGKA DHH DIO3 DIP2B DMC1 DNAH9 DNAJA4 DNAJC14 DNAJC22 DNAL4 DNMBP DOC2A DPCD DPEP2 DPEP2NB DPH2 DPM1 DPP4 DPYD DPYSL2 DPYSL3 DRC2 DRC3 DRD2 DRG2 DTX3 DUS2 DYNC1H1 DYNLL2 DZIP1L EEF1AKMT3 EGR1 EIF2B1 EIF3CL EIF3L EIF4B EIF4E2 EIF5 ELAC2 ELFN2 ELOVL3 ELOVL7 EMB EMX1 ENTPD7 ERBB3 ERCC8 ERGIC2 ERLIN1 ESPL1 ESRP2 ESYT1 ETF1 EVL EXOSC1 EYA2 FAAP20 FAIM2 FAM110B FAM114A2 FAM124B FAM186A FAM227A FAM53C FANCL FAP FAR2 FAXDC2 FBXL15 FBXO38 FBXW4 FCGRT FGF8 FIMP1 FKBP11 FLCN FLII FLRT2 FLT3LG FMNL3 FOXP2 FPGT FPGT-TNNI3K FRAT1 FRAT2 FTCDNL1 FUT9 FYN G3BP1 GALNT10 GALNT6 GALR3 GAS7 GBF1 GCA GCAT GCG GDF11 GEMIN5 GFRA3 GGA1 GIGYF2 GLI1 GLRX5 GLS2 GOLGA7B GOT1 GOT2 GPM6A GPX3 GRIA1 GRPEL2 GSDME GSG1L GSKIP GSTO1 GSTO2 GTF2H3 GTF3C1 GTPBP1 H1-0 H2AC18 H2AC19 H2AC20 H2AC21 H2BC18 H2BC21 H3C13 H3C14 H3C15 HACE1 HAND1 HAPSTR1 HES5 HHIPL1 HIF1AN HIP1R HIRIP3 HMGXB3 HMOX2 HNRNPA1 HOGA1 HOXC11 HOXC4 HOXC5 HOXC8 HOXC9 HPF1 HPS1 HPS6 HPSE2 HS3ST3A1 HS3ST3B1 HS3ST4 HSBP1L1 HSD17B6 HSP90AA1 HSPA9 HSPD1 HSPE1 HSPE1-MOB4 HYI HYKK IDH3A IFIH1 IFT27 IGFBP6 IKZF4 IL17B IL2RB IL4R IMMP2L INA INF2 INO80E INPP5K IPO13 IPO8 IREB2 IRF3 ITGA5 ITGA7 ITIH1 ITIH3 ITIH4 ITPRIP JAG2 JAKMIP2 JMJD1C JOSD1 KANSL2 KATNIP KAZALD1 KCNB1 KCNG1 KCNG2 KCNH3 KCNIP2 KCNJ13 KCNJ4 KCNQ5 KCTD13 KCTD17 KDELR3 KDM3B KDM4A KDM8 KIF20A KIF22 KIF26A KIF5A KLC1 KMT2D KMT2E KMT5A KRT18 KRT7 KRT8 KRT80 KRT86 KY L3MBTL2 LARP1 LARS1 LCMT1 LCOR LDB1 LETMD1 LGALS1 LIMA1 LIN28B LLGL1 LMBR1L LOXL4 LPXN LRP1 LRRC75A LRRIQ3 LRRN3 LRRTM2 LRRTM3 LZTS2 MAFF MAN2A1 MANBA MANEA MAP2K4 MAP3K12 MAPK7 MARK3 MARS2 MARVELD1 MBD6 MCHR1 MCRS1 MED19 MED9 MEGF6 MEI1 METTL1 METTL22 MFAP3 MFAP4 MFNG MGAT3 MGRN1 MICALL1 MIEF1 MIEF2 MIP MMEL1 MMP16 MMP19 MMP9 MMS19 MOB4 MOCS3 MOK MORN1 MORN4 MPHOSPH9 MPRIP MPST MRPL22 MRPL33 MRPL43 MRPS23 MRTFA MSL2 MTA1 MTMR11 MTRFR MUSTN1 MVP MYG1 MYL6 MYL6B MYO1A MYOCD NAB2 NABP2 NAGA NCKAP5L NCOA3 NCOA5 NCOR1 NDST1 NDUFA13 NDUFA6 NDUFAF2 NDUFB8 NEK1 NEK4 NEMP1 NEURL1 NFAM1 NFATC2 NFATC2IP NFATC3 NFE2 NFKB1 NFKB2 NKX2-3 NLGN4X NMRAL1 NOL12 NOLC1 NOSIP NOTO NPM3 NPTXR NR2E1 NR4A1 NRBF2 NSMAF NSMCE1 NSUN6 NT5C2 NT5M NUDT14 NUPR1 NXPH4 OGA OGFOD2 OR10Q1 OR10W1 OR1S1 OR1S2 OR5B17 OR5B3 OR6Q1 OR9I1 OR9Q1 OR9Q2 ORMDL2 OS9 OSTM1 OTUD7B PA2G4 PACS2 PAGR1 PAN2 PAPOLA PARD6B PARP8 PAX2 PCBP2 PCCB PCGF6 PCIF1 PCYOX1L PDCD11 PDE1B PDGFB PDGFRB PDLIM1 PDXP PDZD7 PEDS1 PEDS1-UBE2V1 PEMT PEX10 PFDN5 PFKM PGAM1 PHETA2 PHF5A PI4K2A PICK1 PIGL PIK3AP1 PIP4K2C PITPNA PITX3 PLA2G15 PLA2G6 PLD6 PLEKHO1 PMEL PMM1 PMP22 PNMA2 POLL POLR2F POLR3H POU4F3 POU6F1 PPARGC1B PPP1CB PPP1R13B PPP1R16B PPP1R1A PPP1R3A PPP2R3A PPP2R5C PPRC1 PRDM16 PRELID2 PREX1 PRIM1 PRKAG1 PRMT1 PRPF40B PRR12 PRR13 PRRG2 PRXL2B PSD PSMA4 PTBP2 PTGES3 PTGIS PTN PTPN1 PTPRF PUDP PYM1 PYROXD2 R3HCC1L R3HDM2 RAB11FIP5 RAB2A RAB5B RAB6B RABEP2 RAC2 RACGAP1 RAI1 RALGAPB RANGAP1 RARG RASD1 RBFA RBKS RBM22 RBM27 RBMS2 RCN3 RCOR1 RDH5 REEP2 REEP3 RER1 REV3L RFTN2 RGS6 RHCG RHEBL1 RHOBTB1 RILP RILPL1 RILPL2 RIPOR3 RND1 RNF112 RNF114 RNF41 RORA RPL13A RPL3 RPL41 RPS11 RPS14 RPS19BP1 RPS26 RRAS RRP12 RRP7A RTKN2 RYK SACK1G SALL4 SAP30L SARNP SATB2 SBK1 SBNO1 SCAF1 SCARF1 SCD SCN8A SCO1 SDCBP SDCCAG8 SEC31B SELENOH SEMA4G SENP1 SERHL2 SERPINE2 SERPING1 SESN1 SETD3 SETD6 SEZ6L2 SF3B1 SF3B4 SFMBT1 SFR1 SFRP5 SFXN2 SFXN3 SFXN5 SGF29 SGSM2 SGSM3 SH2B1 SH2D7 SH3BP1 SH3PXD2A SH3RF2 SH3TC2 SHISA6 SHISA8 SHMT1 SHMT2 SIVA1 SKI SKIC8 SLC11A2 SLC12A4 SLC12A5 SLC16A10 SLC25A17 SLC25A28 SLC25A29 SLC25A46 SLC26A2 SLC2A10 SLC32A1 SLC35G2 SLC35H1 SLC38A7 SLC39A8 SLC43A2 SLC4A8 SLC60A2 SLC61A1 SLC66A2 SLC68A1 SLC6A7 SLC6A9 SLC9A8 SLC9B1 SLC9B2 SLF2 SLK SMAGP SMARCC2 SMARCD1 SMCR8 SMDT1 SMG6 SMIM15 SMIM3 SMIM45 SMUG1 SMYD5 SNAI1 SNRNP35 SNU13 SNX19 SNX3 SORBS1 SOX14 SP1 SP7 SPARC SPATA2 SPATA31D1 SPATA4 SPATS2 SPATS2L SPCS3 SPECC1 SPINK9 SPNS1 SPRYD3 SPRYD4 SREBF1 SREBF2 SRP14 SRR SRSF1 ST13 ST3GAL3 STAT2 STAT6 STAU1 STIMATE STIMATE-MUSTN1 STK32A STN1 SUFU SULF2 SULT1A1 SUN2 SUOX SV2A SYNGR1 SYNPO TAB1 TAC3 TAF5 TAMALIN TAOK2 TARBP2 TBC1D2B TCERG1 TCF20 TCF4 TCOF1 TCTN3 TECPR2 TEDC1 TEF TEKT3 TEX22 TF TFCP2 THOC7 TICRR TIGD1 TIGD6 TIMELESS TIMM10 TLE1 TLE4 TLL2 TLX1 TM9SF3 TMBIM6 TMED2 TMEM106C TMEM121 TMEM179 TMEM184B TMEM186 TMEM219 TMEM220 TMEM232 TMEM26 TMPRSS12 TMT1A TMT1B TMTC1 TMX2 TNFAIP2 TNFRSF13C TNFRSF14 TNIP1 TNNI3K TNRC6B TNS2 TOB2 TOM1L2 TOMM22 TOP3A TOPBP1 TOX TP53RK TPRG1L TRAF3 TRAF3IP2 TRARG1 TRIM16 TRIM8 TRIOBP TRMT61A TROAP TRPV2 TSHZ2 TSPAN31 TSR1 TSSK6 TST TTC12 TTC19 TUBA1A TUBA1B TUBA1C TUFM TVP23B TVP23C TVP23C-CDRT4 TXNL4A UBALD1 UBB UBE2D3 UBE2L6 UBE2V1 UBTD1 UBXN2B UFL1 ULK2 USP7 VASN VEZF1 VPS37B VPS45 VRK1 VRK2 WARS1 WBP2NL WDR17 WDR20 WDR25 WNT1 WNT10B XPNPEP3 XPO6 XRCC3 XRCC6 YJEFN3 YPEL4 YWHAE YY1 ZBTB18 ZBTB39 ZBTB42 ZBTB44 ZC3H10 ZC3H7B ZDHHC16 ZDHHC5 ZFP91 ZFYVE21 ZFYVE27 ZKSCAN2 ZMYND8 ZNF18 ZNF286A ZNF287 ZNF300 ZNF334 ZNF335 ZNF365 ZNF518A ZNF624 ZNF641 ZNF740 ZNF839 ZNFX1 ZSWIM6 ZSWIM7 ZW10

Column: aav8550_Table_S10.xlsx-Table_S10D-Table_S10D_Genes_identified_by_a_SCZ_risk-related_SNP_within_a_H3K4me3_promoter_peak
Caption: http://advances.sciencemag.org/cgi/content/full/4/12/eaav8550/DC1
Genes (122): ACTR5 AKAP10 ANP32E ARL6IP4 AS3MT ATPAF2 BAG5 BNIP3L BORCS7 CA8 CACNA1C CD46 CDH11 CDK2AP1 CENPM CHRNA3 CHRNA5 CISD2 CLU CNNM2 CPEB1 CUL3 CYB561D2 CYP17A1 CYP2D6 DDX28 DPEP2 DPYD DRC3 DRG2 DUS2 EMB ESRP2 ETF1 FAM53C FANCL FES FURIN FUT9 GATAD2A GID4 GIGYF2 GRAMD1B HIC1 HMOX2 HSPA9 HSPD1 HSPE1-MOB4 HYAL2 HYAL3 IFRD2 IFT81 IGSF9B IREB2 ITIH1 ITIH4 KCNB1 KCTD13 KDM4A KMT2E L3MBTL2 LIN28B LRRIQ3 LSMEM2 MAN2A1 MANBA MARS2 MED19 MMP16 MSL2 MTRFR NAB2 NAGA NDUFA6 NEK4 NFATC3 NLGN4X NMRAL1 NOSIP NPRL2 NRBF2 OGFOD2 PITPNM2 PJA1 PLA2G15 PLEKHO1 PODXL PPP1R16B PRR12 PRRG2 PSMA4 RASSF1 RFTN2 SELENOH SF3B1 SMDT1 SMG6 SNX19 SPATA31D1 SPCS1 SPECC1 SREBF1 SRPK2 SRR STAG1 TAOK2 TCF4 TLE3 TMEM115 TMTC1 TMX2 TOM1L2 TSSK6 TUSC2 UBE2D3 VPS45 WBP2NL XRCC3 YWHAE ZDHHC5 ZFYVE21 ZSWIM6
